Paper: PMC12810005
Source: Rummagene, which extracts columns of genes from supplementary tables. Genes are given as human symbols even where the study used another organism, and not in the table's order.

Column: 13058_2025_2173_MOESM1_ESM.xlsx-proteomics-Unnamed_3
Genes (10): PHYHD1 MX1 CTNNA1 EEF1A2 ISG15 CTNNB1 IQGAP2 SHROOM1 CDH1 PLAT

Column: 13058_2025_2173_MOESM1_ESM.xlsx-phosphoproteomics-Unnamed_7
Genes (24): CTNNB1 ACBD5 KRT7 RBBP8 SHROOM1 PLEKHA6 CTNNA1 CARMIL1 MSX2 MICAL2 IRF2BP2 UNC5B CNOT12 CTNND1 SRCIN1 PDLIM1 ABI1 JUP LAD1 TGIF2 TNK1 TJP3 NEBL AHNAK

Column: 13058_2025_2173_MOESM1_ESM.xlsx-transcriptomics-Unnamed_1; 13058_2025_2173_MOESM1_ESM.xlsx-transcriptomics-Unnamed_2
Genes (20): TDO2 ZBTB18 TREM1 ESRRG AARD PI15 SOWAHA SPP1 IRX2 AQP9 CAPN6 GJB2 CDH1 COL11A1 MMP9 IFI6 KCNE4 MMP1 PHYHD1 NEK5
